Paper: PMC9328180
Source: Rummagene, which extracts columns of genes from supplementary tables. Genes are given as human symbols even where the study used another organism, and not in the table's order.

Column: DataSheet_2.xlsx-supplementary_material_3_La_gen-EMB
Caption: Click here for additional data file
Genes (248): USB1 HBB SLC5A12 WARS2 TRAPPC12 COX6B1 NARS2 COX10 SLC25A10 FASTKD2 DNM1L COXFA4 MRPS28 MRPS22 PNPT1 CD46 AGK COX5A SYNJ1 TIMMDC1 GOT2 LDHA PDHX SIL1 DLD RARS1 POMT1 LDHAL6B MRPL44 TRMU PET117 TANGO2 PET100 COX14 MT-CO3 TWNK TMEM70 RPS14 MIPEP COA8 NDUFA12 GATA1 CA5A PNPLA8 TUFM MRPS14 UQCC3 VPS13A STAT4 HS6ST2 MICOS13 SLC7A7 CARS2 MT-ATP6 NDUFB11 PC LRPPRC NDUFS4 CALR COQ2 HSD17B10 PNPLA2 MT-ND1 LIAS JAK2 LYRM7 MYC CHCHD10 PMPCB GFM2 COX8A MT-CO2 YARS2 INPP5K NDUFAF2 RXYLT1 GAA LDHB LYST RRM2B SLC16A1 MTFMT MECP2 GFM1 MT-CO1 COQ8A NDUFAF6 ATPAF2 AARS2 ISCU NDUFAF5 NDUFB9 POMT2 PDSS2 LONP1 NDUFA1 NDUFS8 PUS1 SDHA MVK CRPPA RHAG HIBCH EARS2 SLC4A1 ISCA1 POLG2 SURF1 SUCLG1 COQ4 MPC1 CYC1 SLC13A3 RB1 TXN2 SLC25A19 SLC25A26 NDUFB10 MRPS16 NDUFB8 FLI1 SLC25A13 NGLY1 SLC25A3 SCO2 LIPT2 COQ9 SLC25A42 RARS2 NDUFS7 NUBPL B3GALNT2 RMND1 TIMM22 PLEC FKTN FBXL4 MT-ND6 NDUFB3 SOD1 TSFM COX20 COX4I1 SCO1 UQCRC2 SPP1 LDHC HPDL NDUFAF8 NDUFS3 SLC16A8 NDUFA9 FKRP NAXE TK2 POLG BCS1L CHEK2 MT-ND2 B4GAT1 IRAK1 TARS2 MDH2 NDUFAF4 MTO1 NDUFA11 LDHD OCRL FOXRED1 PYGL DGUOK SLC5A8 CFH COG8 ACADM TP53 NDUFA10 TIMM50 FARS2 ACAD9 ACAT1 POMGNT1 COX6A2 MPV17 NDUFV1 SERAC1 PNPO TMEM126B NDUFA6 OGDH COL4A1 TET2 PIEZO1 NDUFS1 NDUFS2 POMK NDUFAF1 C1QBP UQCRQ PLA2G6 PDHA1 AIFM1 MRPL12 TACO1 ACAT2 RNASEH1 FDX2 SLC39A8 MT-ND3 MTRFR COX15 DAG1 SLC16A7 MRPL3 TRMT5 NDUFS6 SFXN4 TRMT10C ATAD3A MRPS34 GYS2 GTPBP3 UQCRB MT-ND5 CLPB LIPT1 NDUFV2 PDSS1 POMGNT2 NDUFA2 KCNN4 LDHAL6A ECHS1 DNAJC19 SLC25A4 SLC19A3 HMGCL MPL LARGE1 SLC16A3 HTRA2 ADAMTS13 MT-ND4 CFI NDUFA13 NDUFAF3 DARS2 PDP1
